Paper: PMC11830373
Gene lists read by software from the paper's tables and supplementary files (Rummagene). Names were converted to human gene symbols, whatever the organism studied; row order is not kept.

Column: mmc2.xlsx-variantCounts-gene
Genes (99): SRGAP1, DICER1, UROD, BUB1B, CYLD, DKC1, XPA, POLD1, SOS1, FANCI, CHEK2, FANCM, MUTYH, RET, RB1, MEN1, DOCK8, BRIP1, EPCAM, PTCH1, PRDM9, FANCC, MAX, POLE, ERCC4, BARD1, BAP1, POLH, BRCA1, HFE, FAH, PAX5, MTAP, MSH6, RAD51C, TSC2, PTEN, SDHD, MSH2, SMARCA4, SERPINA1, PMS2, TP53, PALB2, SMARCB1, RAD51D, WRN, NF2, NBN, GJB2, HNF1A, CTR9, SDHA, JMJD1C, PRKAR1A, RAD50, XPC, CBL, ATR, FANCA, SBDS, PRSS1, ATM, NF1, SETBP1, AR, DDB2, AXIN2, GALNT3, SDHB, PTPN11, CDKN1B, FANCG, MLH1, VHL, RECQL4, PHOX2B, SMARCE1, MET, TSC1, CDH1, RECQL, SMAD4, POT1, FH, CDKN2A, APC, STK11, FANCE, BLM, RHBDF2, TMEM127, EXT2, ERCC3, EXT1, COL7A1, SH2B3, BRCA2, SDHC

Column: mmc3.xlsx-eurCancerPhewas-snp
Genes (7): RECQL4, BRCA2, BRIP1, SH2B3, FAH, WRN, GJB2
